Paper: PMC6651926
Source: Rummagene, which extracts columns of genes from supplementary tables. Genes are given as human symbols even where the study used another organism, and not in the table's order.

Column: 12920_2019_559_MOESM6_ESM.xlsx-List1-Unnamed_6
Caption: 29.8% of them (17/57) contained any disease-related OMIM gene or genes (see Additional file **6**)  Likely benign CNVs detected by array-CGH in 50 children with ID/DD, ASD and MCA. (XLSX 14 kb)
Genes (12): AKR1C2, C9orf72, CRPPA, ERMARD, EYS, FH, GPHN, NBAS, NLGN4X, PRDM16, RNF125, TBL1XR1

Column: 12920_2019_559_MOESM5_ESM.xlsx-VOUS_CNVs-Unnamed_6
Caption: Also, 4.8% of all array-CGH findings (26/**5**)  CNVs of uncertain significance detected by array-CGH in 15 children with ID/DD, ASD and MCA (List 1), cnnLOH detected by CGH + SNP microarrays in 8 children with ID/DD, ASD and MCA (List 2). (XLSX 17 kb)
Genes (6): CCBE1, CNTNAP2, DAZ1, FGF8, NRXN1, PTPRJ
